Source: Rummagene, which extracts columns of genes from supplementary tables. Genes are given as human symbols even where the study used another organism, and not in the table's order.

Genes (474): AASS ABAT ABCA13 ABCA6 ABCA8 ABCC4 ACAN ACKR1 ACSS1 ACTA2 ACTC1 ACTN1 ACVRL1 ADAM10 ADAMTS19 ADAMTS7 ADAMTS9 ADAP1 ADARB1 ADH1B ADRA1B ADRB2 AFMID AGFG2 AKAP6 ALOX15B ANGPT1 ANGPTL4 ANK1 ANKRD35 ANO3 AOX1 APBB2 APCDD1 APOB APOD APOL2 AR ARHGAP21 ARHGAP24 ARHGAP6 ARHGEF19 ARHGEF3 ARMC12 ARMC8 ARRDC2 ARSJ ASB5 ATOH8 ATP5MC2 AXIN2 B3GALT2 B3GALT4 B3GNT5 BBX BCL2L1 BDH1 BFSP1 BMP6 C11orf52 C2CD2 C3 C5AR2 C8orf34 CA2 CADM3 CALCOCO2 CALCRL CAMK2N1 CARMIL1 CCDC158 CCDC3 CCDC54 CCDC68 CCDC69 CCND3 CCNYL1 CD302 CDKN1C CDO1 CEBPA CENPV CES4A CFLAR CHN2 CHST2 CHST7 CIDEC CILP2 CLDN7 CLIC6 CMIP CMTM8 CNKSR2 CNKSR3 CNN1 COL11A1 COL8A1 COMP CORIN CORO6 CPM CPPED1 CRYAB CTDSPL CXCL8 CYP39A1 DAAM2 DAPK1 DENND3 DGKI DIXDC1 DMD DMPK DNAJA4 DNAJB4 DNAJC6 DOCK9 DPEP1 DPF1 DSTN DTX4 DUSP1 DUSP23 DUSP4 DUSP5 EDNRA EEPD1 EFHD1 ELN ENAH ENDOD1 ENPP5 ENTPD3 EPB41L4B EPS8 ERRFI1 ETV4 EVA1C FAM107A FAM111A FAM167A FAM24B FBN2 FBXL2 FCRL6 FGD4 FGF7 FGFRL1 FGL2 FHIP1A FKBP5 FLNA FLVCR2 FMO3 FMO5 FNBP1L FOS FOSB FOXO1 FOXS1 FRMD4B FRY FRYL FRZB FSTL3 FZD5 GALNT15 GAS1 GAS6 GCHFR GCLC GDF7 GEM GET1 GGT5 GHR GK5 GLIS1 GLRA1 GLUL GMNC GPC4 GPHRA GPM6B GRB14 GREB1L GRIA1 GRIK2 GSTT1 GTF2A1L GUCY1B1 H2AJ HACD2 HCK HHIP HIP1 HIP1R HIPK2 HIVEP3 HOPX HPS5 HR HSPB2 HSPB3 HTR7 ID1 ID3 IGF2 IGFBP2 IKZF2 IL17RE IL18 IL27RA IL6R IL7R IMPA2 INMT INS-IGF2 INSC IRAG1 IRAK3 IRS2 IRX6 ISG20 ITGA1 ITGA10 ITIH3 ITSN1 KAZALD1 KBTBD12 KCNB1 KCNIP3 KCNJ2 KCNK6 KCNMB1 KCTD9 KDM1B KIAA0040 KIAA1755 KIF13B KIF17 KLF15 KLF5 KLHL29 KLHL3 LAMA5 LDB3 LEP LEPR LGI3 LIMCH1 LIN7A LMCD1 LMO3 LMOD1 LPAR6 LPIN3 LRRC4 LRRK2 LY75 LY75-CD302 LYVE1 MAK16 MANSC1 MAOA MAP2 MAP3K5 MATN3 MCTP1 MFSD6 MGLL MID2 MINDY2 MMP19 MMP28 MMP7 MOCS1 MRAP2 MT2A MTSS2 MYH3 MYO16 NALCN NAV2 NAV3 NBEAL1 NBEAL2 NCOA3 NDE1 NEBL NEGR1 NFIA NFKBIA NIPAL2 NKAIN2 NOG NPAS1 NPAS2 NPR3 NPY2R NR2F1 NR4A1 NRCAM NRK NSMF NT5DC3 NTRK2 NUDT7 NXPH3 NYAP1 OLAH OLFML2A OMD OSBPL5 OSR2 OTOGL OVCH2 P2RX5 PALLD PCDH7 PCDH9 PCGF5 PCSK7 PDE8B PDGFD PDGFRL PER1 PGGHG PHACTR2 PIGZ PIK3R1 PITPNM1 PKDCC PLAG1 PLCE1 PLEKHA1 PLEKHA6 PLEKHA7 PLSCR4 PLXNA2 PLXNB1 PPARG PPM1N PPP1R14A PPP2R2C PPP4R4 PRELP PRKD1 PROSER2 PRR15 PRRG4 PSTPIP2 PTGER2 PTGER4 PTK2B PTPRQ PTX3 RAB11FIP1 RAMP1 RASL11A RAVER2 REPS2 RERG RGCC RIMS1 RNF141 RNF144B ROS1 RSPO1 RSPO2 RXFP1 S1PR3 SAA1 SAA2 SAA2-SAA4 SAMD5 SCD5 SCML1 SCNN1A SDK1 SERPINA12 SERPINB9 SERPINF2 SHANK2 SHC4 SHISA9 SIX1 SLC26A6 SLC38A4 SLC44A1 SLC45A1 SLC46A3 SLC4A11 SLC7A2 SLITRK4 SLPI SMAD9 SMOC1 SOCS1 SOD3 SORBS1 SORBS2 SORT1 SPINT2 SPRY1 SPRY4 SQOR SSB ST6GAL1 STEAP4 STK33 STK38L STON1 STON1-GTF2A1L STXBP5 SUGCT SUSD2 SVEP1 SYNGR2 SYT15 TACC1 TASP1 TBC1D1 TBC1D8 TCEAL4 TENT5B THRB TIMP4 TINAGL1 TIPE3 TLE2 TM6SF2 TMEM130 TMEM164 TMEM178A TMEM255A TMT1A TMTC1 TNS2 TNS3 TOB1 TP53I11 TPD52L1 TRIM29 TRIM36 TRNP1 TRPC6 TRPV4 TSC22D3 TSPAN15 TSPAN18 TTLL11 TTLL3 TWIST1 UBR3 UNC13B USP53 VEPH1 VGLL3 VIT WDR41 WFDC1 WNT2B WSCD1 XIRP1 ZBTB16 ZC3H12C ZDHHC2 ZEB1 ZFHX2 ZFHX4 ZFP36 ZHX3
Column: elife-40364-supp8.xlsx-PLZF-Si-diff-expressed-genes-Up-Symbol

Genes (594): ABCA1 ABCC9 ABLIM1 ACKR3 ACVR1C ADA ADAM12 ADAMTS14 ADAMTS15 ADAMTS5 ADAMTS6 ADAMTSL1 ADGRG1 ADM2 ADRA1D ADRA2A ADSS1 AFF3 ALDH1A3 ALDOC ALPK2 AMDHD2 AMIGO2 ANK2 ANKRD30B ANKRD37 ANKZF1 ANO7 ANOS1 ANXA10 AP3M2 APCDD1L APLN APOL6 APOLD1 ARFGEF3 ARHGAP22 ARHGAP28 ARHGEF2 ARL4C ARMC9 ARRDC3 ARSI AS3MT ASNS B4GALNT3 BAALC BACH1 BACH2 BBC3 BCAT1 BCL3 BEND5 BHLHE40 BHLHE41 BMP2 BOC BPIFB4 BRIP1 BRME1 BST2 BUB1 CA12 CA9 CABP1 CADM1 CALB2 CAMKK1 CARD10 CAVIN4 CBLB CBS CCDC34 CCDC74A CCDC85C CCKAR CCL2 CCN5 CCND2 CD200 CD274 CD36 CD44 CD74 CDCP1 CDH15 CDH6 CDKN2B CDON CELSR1 CEMP1 CENPF CEP170 CEP250 CFAP69 CFI CGNL1 CHAC1 CHI3L1 CHRM2 CHRNA1 CHST1 CIART CIITA CKAP2 CLCA2 CLDN1 CLDN11 CLDN14 CLDN4 CLGN CNIH3 COL10A1 COL15A1 COL21A1 COL24A1 COL6A6 COLEC12 CPA4 CPEB1 CPN2 CRABP2 CSF1R CSF2RB CSGALNACT1 CSTA CTH CTSS CXCL12 CYGB CYTIP CYTL1 DACT3 DBP DCBLD2 DCHS1 DCLK1 DDIT3 DDIT4 DDX60 DGLUCY DHX58 DIRAS3 DLX1 DLX2 DNM1 DOCK10 DPP4 DPYSL3 DTX3L DUSP2 DYSF E2F7 EGF EGR2 EIF4EBP1 ENO2 ENOSF1 ENOX1 ENPP1 ENPP2 EPGN EPHA5 EPHB2 EPSTI1 ERMN ESM1 ESR1 EVI2A EVI2B EXTL1 F3 FABP3 FAM162A FAM167B FAM20A FAM20C FCRLA FCRLB FERMT1 FGF11 FHOD3 FLCN FOLR3 FOXD1 FOXP1 FOXQ1 FOXRED2 FRMD5 FST FTL FZD8 G0S2 GALM GALNT12 GALNT16 GAP43 GASK1B GATA6 GCKR GDF15 GDF5 GDNF GFPT2 GJA1 GJB2 GJD4 GNG2 GPC6 GPER1 GPNMB GPR146 GPR39 GPR68 GPRC5B GPT2 GREM1 GRIN2A GSDMB GTPBP2 HBEGF HEG1 HELZ2 HERC6 HGF HHAT HIVEP1 HLA-DRA HMCN1 HOXA3 HOXA4 HPCAL1 HS3ST1 HYI IBSP IER3 IFI16 IFI27 IFI30 IFI35 IFI44 IFI44L IFI6 IFIH1 IFIT1 IFIT2 IFIT3 IFITM1 IGF1 IGFBP1 IGFBP5 IGSF1 IL11 IL15RA IL18BP IL1B IL20RB IL6 INHBE INKA2 INPP4B INSIG1 INSR IRF7 IRF9 ISG15 ISLR2 ITGA2 ITGA3 JAG2 JUN KALRN KCND3 KCNH1 KCNK15 KCNN4 KCNQ5 KCTD4 KIAA1549L KIF26B KIT KLF11 KLHDC7B KRT15 KRT16 KRT18 KRT19 KRT34 KRT81 KRT9 KRTAP1-1 KSR1 KY LACC1 LAMA4 LAMB3 LARGE1 LBR LDB2 LDLRAD4 LFNG LGR4 LHX9 LIF LIPG LMO2 LMO4 LOXL2 LPXN LRRC15 LRRC17 LRRC32 LRRC4C LRRN1 LRRN4CL LTF LURAP1L LXN LYPD1 MAF MAFB MAMLD1 MANBA MAP3K7CL MARCKS MARCKSL1 MASP1 MATN2 MBP MCF2 MCHR1 MDK MEST METAP1D MICAL2 MLC1 MMP1 MMP16 MOCOS MPP2 MSC MTHFD2 MX1 MX2 MXRA5 MYCL MYH15 MYLK MYOCD NCAM2 NCAPH NCKAP5 NDNF NECTIN1 NEFM NEK10 NET1 NFE2 NIBAN1 NLRP1 NOX4 NR1D1 NR1D2 NR3C2 NRG1 NTNG1 NTRK1 NUPR1 NXPH4 OAS1 OAS2 OAS3 OASL ODAPH OPCML OSBP2 OSCAR P2RX6 P4HA1 P4HA2 P4HA3 PADI2 PALMD PAPPA PAPPA2 PARP10 PARP12 PARP14 PARP9 PBX1 PCDH1 PCDH19 PCK2 PCSK1 PDCD1LG2 PDE11A PDGFC PDK1 PDPN PER2 PER3 PFKFB4 PHGDH PHLDA1 PIM1 PKIA PKNOX2 PKP1 PLAU PLCH2 PLCXD2 PLEKHA5 PLEKHF1 PLEKHN1 PLPPR4 PLXDC2 PLXNA4 PNCK PPFIA4 PRAG1 PRDM1 PRICKLE1 PRNP PSAT1 PSD3 PSG1 PSG2 PSG4 PSG5 PSMG4 PSPH PTGFRN PTHLH PTK7 PTN PTPRB PTPRE PTPRF PTPRH PXK PYGM RAB20 RAB27B RAB33A RAB3IL1 RAD54B RALGDS RARRES1 RASD2 RASEF RASSF9 RELN RENBP RFX8 RGMB RGS3 RGS7 RHOJ RIMS3 RIMS4 RNF122 RNF208 ROBO1 RPS6KA5 RRAGD RTKN2 RTL9 RTP4 RUNX1T1 S100A2 SALL2 SAMD12 SAMD9 SCD SCG2 SCIN SCRG1 SDC1 SEMA3A SEMA4B SEMA4C SEMA5A SERPINB2 SERPINE2 SERTAD4 SESN2 SFRP2 SH2D4A SH2D5 SH3RF2 SHC3 SHISA2 SIM2 SIPA1L2 SLC12A8 SLC16A4 SLC16A9 SLC1A5 SLC22A23 SLC22A3 SLC2A12 SLC2A3 SLC2A5 SLC3A2 SLC4A7 SLC66A1 SLC6A1 SLC6A9 SLC7A11 SLC7A14 SLC7A5 SLC7A8 SLC9A5 SLITRK6 SMYD3 SNAI1 SORL1 SOX9 SPAG4 SPP1 SPX ST6GALNAC5 ST8SIA1 ST8SIA4 STAT1 STEAP2 STK32B STRA6 STRIP2 STX1B STX3 STXBP6 SULF2 SVIL SYBU SYNJ2 SYT1 SYT14 SYT7 SYTL2 TBX3 TCEA1 TCF7 TEF TENM4 TFAP2A TGFA TGFBI THBD THBS2 THEMIS2 THSD1 TLE3 TMEM131L TMEM144 TMEM158 TMEM200A TMEM217 TMEM38B TNC TNFAIP6 TNFRSF1B TNFRSF6B TP63 TRH TRIB3 TRIM16 TRIOBP TRMT9B TRPA1 TRPC4 TSLP TTC21A TUBB2B TUBB3 TUBE1 UAP1L1 UNC5B USP18 UTS2 VDR VEGFA VLDLR VWA1 VXN WARS1 WNT10B WNT2 WNT7B XAF1 XPOT ZMAT4 ZNF365 ZNF667
Column: elife-40364-supp8.xlsx-PLZF-Si-diff-expressed-gen-Down-Symbol

Paper: PMC6344081 (part 3 of 3)
